Paper: PMC6084979
Source: Rummagene, which extracts columns of genes from supplementary tables. Genes are given as human symbols even where the study used another organism, and not in the table's order.

Column: pone.0202130.s004.xlsx-INSCSCI-Unnamed_14
Caption: Missing values for specific outcome tests (highlighted in **S4 File**)  Subject-level outcome data.(XLSX)  Click here for additional data file
Genes (9): CD1A, C6, LDB1, CYRIB, CD6, C5, CD2, C4A, CD4
